Paper: PMC11440492
Source: Rummagene, which extracts columns of genes from supplementary tables. Genes are given as human symbols even where the study used another organism, and not in the table's order.

Column: ja4c05267_si_001.pdf-41-Unnamed_1
Genes (5): C3 C5 C7 C9 H1-0
